Paper: PMC11515619
Source: Rummagene, which extracts columns of genes from supplementary tables. Genes are given as human symbols even where the study used another organism, and not in the table's order.

Column: 13023_2024_3388_MOESM2_ESM.xlsx-Sheet1-Supplement_2_289_genes_involved_in_common_inherited_eye_diseases
Genes (36): ADAMTS17, ASB10, BMP4, BMP7, CETP, COL4A3, CRYGC, DCN, EYA1, FOXC1, IDUA, KRT3, LDLR, MAB21L2, MYLK, PEX10, PEX12, PEX19, PITX3, PNPT1, PRPS1, RAB18, RTN4IP1, SEMA3E, SORD, STS, TACSTD2, TBC1D20, TBX1, TCF4, TDRD7, TEK, TRIM44, WDR36, YAP1, ZNF469

Column: 13023_2024_3388_MOESM2_ESM.xlsx-Sheet1-Unnamed_1
Genes (36): ALDH1A3, BFSP2, COL15A1, COL17A1, COL4A5, CPAMD8, CRYAB, CRYGB, EDN3, FBN1, FBN2, FOXD3, GALNS, GALT, GJA1, GSTT1, HCCS, HSF4, KRT12, MSMO1, MTRFR, OTX2, PEX1, PEX13, PEX14, PEX16, PRSS56, RAX, SHH, SLC4A11, SUOX, TFAP2A, TMCO1, TMEM70, WFS1, ZEB1

Column: 13023_2024_3388_MOESM2_ESM.xlsx-Sheet1-Unnamed_2
Genes (36): ABCA1, ANTXR1, APOA1, CBS, CHRDL1, CLU, COL11A1, COL1A2, CRYBB3, CRYGA, GBA2, GCNT2, GJA3, GNPTG, HMX1, JAG1, KCNJ13, LCAT, MIP, MYOC, NEUROG1, NHS, PEX7, PIGN, RET, SIPA1L3, SIX6, SLC33A1, SLC39A13, SMAD3, SOX9, SPG7, TENM3, UBIAD1, VAX1, ZFHX4

Column: 13023_2024_3388_MOESM2_ESM.xlsx-Sheet1-Unnamed_3
Genes (36): ATXN1, B3GLCT, BCOR, BEST1, BFSP1, BTD, CAV2, CHST6, CRYAA, CRYBB2, CYP4V2, DNAJC19, ERCC2, ERCC6, FGFR2, GALK1, GEMIN4, GFER, GSN, GSTM1, IARS2, LOXL1, MFN2, MFRP, OCRL, PEX2, PIKFYVE, RAB3GAP1, RXYLT1, SIX1, SRD5A3, TGFBI, TMX3, TNFAIP3, TRPM3, WRN

Column: 13023_2024_3388_MOESM2_ESM.xlsx-Sheet1-Unnamed_4
Genes (35): ADAMTS18, AFG3L2, AIRE, ATOH7, B4GAT1, C12orf57, CASK, CAV1, COL11A2, CRYBA2, CRYBB1, CTDP1, EGR1, EPHA2, GAS7, GDF6, HGSNAT, HMGB3, ITM2B, LIFR, LMX1B, NOTCH2, OPA3, OVOL2, PEX3, RAB3GAP2, RARB, RDH11, SBF2, SLC4A4, SOX2, STRA6, TBK1, TMEM114, ZEB2

Column: 13023_2024_3388_MOESM2_ESM.xlsx-Sheet1-Unnamed_5
Genes (35): ABCB6, ADAMTSL2, AGPS, CISD2, COL18A1, COL8A2, CRYBA1, CRYBA4, CRYGS, DHCR7, EDNRB, EPG5, EPYC, ESR1, FTL, GLB1, GNAQ, GNPAT, LEMD2, LGR4, MAF, MCOLN1, NAA10, NDP, NOD2, PEX11B, PEX5, RECQL4, SIL1, SLC16A12, SMOC1, SNAI2, TSPAN12, VCAN, VSX1

Column: 13023_2024_3388_MOESM2_ESM.xlsx-Sheet1-Unnamed_6
Genes (36): AASS, ABHD12, ADAMTS10, AGBL1, AUH, CHD7, CLPB, COL4A1, COL9A2, ELP4, FLNA, FYCO1, GDF3, GJA8, GLIS3, HYCC1, KERA, LOXHD1, LSS, NDUFB11, NDUFS1, NR2F1, NTF4, OPTN, P3H2, PAX3, PEX6, PITX2, PXDN, RBP4, SALL1, SH3PXD2B, SLC38A8, SOX10, TMEM98, VSX2

Column: 13023_2024_3388_MOESM2_ESM.xlsx-Sheet1-Unnamed_7
Genes (36): ACO2, ADAMTSL4, AGK, ASPH, CDKN2B, CHMP4B, COL2A1, COL4A4, COL9A1, COX7B, CRYGD, CYP1B1, FOXC2, FOXE3, FOXF2, GUSB, IKBKG, LAMB2, LIM2, LTBP2, LUM, MMP2, OLFM2, OPA1, PAX2, PAX6, PEX26, POLG, PRDM5, PTCH1, SALL2, SLC25A46, SMAD7, TMEM126A, UNC45B, VIM
